Paper: PMC13675765
Source: Rummagene, which extracts columns of genes from supplementary tables. Genes are given as human symbols even where the study used another organism, and not in the table's order.

Column: EPI-67-5312-s001.docx-0-eTable_1_Genetic_etiologies_n_45_identified_in_the_cohort
Genes (18): ACTL6B, CACNA1E, CDKL5, CHD2, CSTB, DCX, GABRA3, GNAO1, LAMA2, MID2, NEDD4L, PAFAH1B1, PPP3CA, SCN1A, STXBP1, TSC1, TSC2, TUBB2B
